Gene lists read by software from the paper's tables and supplementary files (Rummagene). Names were converted to human gene symbols, whatever the organism studied; row order is not kept.

Genes (18): PFKFB3, SLC1A5, TXNIP, PPARG, PTEN, SLC9A1, ABCA1, LMF1, MAN2A2, TNIP1, ABCG1, SREBF1, SYNGR1, CPT1A, NEFL, PHGDH, FZD5, PNPLA6
Column: 12933_2025_Article_2800.nxml-Table_1-Gene

Paper: PMC12124063
